Paper: PMC8931103
Gene lists read by software from the paper's tables and supplementary files (Rummagene). Names were converted to human gene symbols, whatever the organism studied; row order is not kept.

Column: 41598_2022_8738_MOESM1_ESM.docx-0-Gene
Caption: presence of infection and subsequently, by the use of antifungals (Fig. 2; supplementary Figure **S1**)  Supplementary Information
Genes (14): CASP1, CCL20, CCL2, TNF, IL1B, CXCL1, IL6, CXCL8, IL1R1, PTX3, MALT1, PYCARD, CD14, SYK
